Gene lists read by software from the paper's tables and supplementary files (Rummagene). Names were converted to human gene symbols, whatever the organism studied; row order is not kept.

Genes (1227): PIDD1, NAA40, CFAP300, HYOU1, DDX10, KCNJ1, OR4X2, OR56A5, DGKZ, OR10G8, TIRAP, OR5AN1, BACE1, SCGB1D1, ANKRD42, OR52K1, OR51V1, HEPN1, CAVIN3, TRIM77, CDC42EP2, RRM1, SCGB2A2, PGA5, IGHMBP2, MMP12, OR5M1, UNC93B1, KCNE3, ANO9, BRMS1, CRTAM, TKFC, OR10S1, ATG16L2, POGLUT3, GAL3ST3, TAGLN, MRPL23, ACTN3, CREB3L1, MACROD1, OR5I1, CARD16, NTM, HYLS1, RAG1, PELI3, POLA2, OLFML1, OR5D13, PSMD13, ALDH3B2, TRIM64, NHERF4, FOXR1, TPP1, GDPD5, TSPAN4, VWA5A, CCDC87, OR51Q1, SLC22A8, C11orf24, OR9G9, COA4, MCAM, ANGPTL5, IL18, LRRC56, PGGHG, NCR3LG1, CPSF7, OR5B3, OR51D1, PPP1CA, CALCA, POLD4, OR51B2, SCUBE2, CWC15, PAX6, GRIA4, APLNR, OR51A4, TRMT112, ENDOD1, HBG2, OR51F1, FREY1, OR4D5, VPS26B, C11orf96, OR8K5, HBB, P2RX3, SCGB1D2, OR5B12, INS-IGF2, OR8H3, MAP3K11, TSKU, TIMM10, WNT11, CLP1, MRGPRX1, MRGPRX4, FCHSD2, OR51T1, LAMTOR1, FAT3, CTSD, MS4A4A, INSC, IFITM3, OR8G5, TMEM138, PRMT3, PACS1, DRC12, PGR, INCENP, APOA4, NUP98, BBOX1, EIF4G2, ARHGAP42, TOLLIP, USP47, SLC37A4, ARHGAP32, KBTBD4, DDB1, MS4A5, OR6Q1, OR5AS1, USP2, BTG4, SLC22A6, TMEM225, P4HA3, LRRC55, AMOTL1, CCDC83, FAR1, SPDYC, KIRREL3, NPAT, CTTN, CASP12, PGA4, KCNC1, OR4X1, RIC8A, OR52N5, KBTBD3, KRTAP5-4, SCGB1A1, E2F8, CLDN25, ATG2A, MTNR1B, MRGPRX2, RBM14, LMO1, KRTAP5-8, COMMD9, DIXDC1, OR8D1, CNIH2, API5, MUC15, GRK2, TMEM86A, AKIP1, PHOX2A, CCDC81, CYB5R2, SAC3D1, MAJIN, OR52I2, KIAA1549L, KCNJ11, OR8I2, ZNF408, DLG2, FBXO3, BMAL1, UBASH3B, KCNK7, SLC22A9, FZD4, PLEKHB1, OR51E1, PTPRJ, CCDC86, RBM7, RIC3, SAAL1, SSRP1, LDLRAD3, GAB2, PATE2, CNOT12, AMBRA1, KDM4D, TMEM135, MMP20, OR51A2, CUL5, ACER3, FOXRED1, OR51E2, RAB6A, TYR, ARHGAP20, CABP2, CD248, INTS5, TLCD5, DDB2, PDHX, DYNC2H1, GPR137, FXYD6, GPHA2, FAM168A, ABTB2, IFITM2, OR5P2, AQP11, RELT, PTPRCAP, IRF7, F2, ACY3, KRTAP5-10, OR8K1, LRRN4CL, MMP3, INS, OR56A4, SF1, C11orf52, TTC36, ME3, ST14, ATG13, HSPA8, HBE1, ANKK1, OR56B4, PTGDR2, PLEKHA7, MPPED2, TECTA, MMP13, TMEM41B, PHRF1, FRMD8, GPR152, ANO5, OR4C45, RBM4B, DDI1, OR56A3, MOGAT2, OOSP2, HEPHL1, SPATA19, RRAS2, TRIM64C, USP28, MTA2, ZNHIT2, ZDHHC24, OR8B12, CYB561A3, ASRGL1, MUC6, MRGPRE, SAA2-SAA4, RPUSD4, ARHGEF12, EFEMP2, DDIAS, SESN3, TPH1, IFTAP, ZDHHC13, SMCO4, MPEG1, OR10G9, CFL1, NNMT, KMT2A, DPAGT1, FDXACB1, RPLP2, TMEM109, OR5T3, OR4S1, OR4D6, SLC35C1, OR8D4, CD44, DDX25, IFITM5, OR4C15, SERPING1, STIM1, OR52N4, CRACR2B, OR52M1, DENND2B, IZUMO1R, KRTAP5-7, CAPN1, IFITM1, OR5D16, BRSK2, CWF19L2, TRIM34, ACCSL, KMT5B, POU2F3, LRTOMT, TTC9C, OR10Q1, CASP1, TRIM3, DCPS, PKP3, MARK2, OR51B6, ANO1, KCTD14, TEX12, SCN3B, RCOR2, SYT7, LRP4, SAXO4, CD6, KRTAP5-2, CEP164, DDX6, SPCS2, OVOL1, SLC36A4, NUDT22, RRP8, MRGPRG, CADM1, OR4S2, OR9I1, APOA5, PITPNM1, TMEM134, TMEM216, CTR9, SRSF8, P2RY2, UQCC3, ZNF214, ARL2, FAM111A, PKNOX2, FAM111B, UBQLNL, SYT9, MS4A3, TRIM51, OR8B4, PAFAH1B2, TCP11L1, OR51B5, C2CD2L, APIP, CD3G, TMEM258, OR2AT4, DRD4, MS4A6E, OR8B8, PLAAT5, PRR5L, OR6M1, INTS4, CHKA, LAYN, FNBP4, CSTF3, NAALADL1, RNASEH2C, PPFIA1, CENATAC, ARHGAP1, FAM89B, TAF10, ALX4, STX3, TREH, PRRG4, VWCE, MRPL21, KCNQ1, HSD17B12, MRPL16, JAML, OR1S1, BIRC3, OR5A2, CATSPER1, HRAS, EXPH5, GTF2H1, CEND1, PCF11, ADAMTS15, OR51I1, OR10A5, IGSF22, CARS1, MS4A7, PAMR1, FEN1, B3GAT3, ART5, OR10A3, C11orf71, DEPDC7, CRYAB, MUC5B, SLC17A6, SPTY2D1, OR10V1, PPME1, OR4C46, TRPT1, UBE4A, TIMM10B, EI24, KDM4E, NR1H3, PCSK7, CXCR5, ACAT1, GLYAT, OR1S2, MSANTD4, OSBPL5, FGF4, OR5AR1, GAS2, BUD13, ZDHHC5, OR52E6, PHLDB1, OR5A1, RELA, KRTAP5-11, CNTF, LRFN4, SLC15A3, DTX4, C2CD3, OR10A4, SPA17, SCN2B, OR4D9, RCN1, AIP, APLP2, ADM, OR52E2, LRP5, H2AX, PIH1D2, STK33, RBM14-RBM4, C11orf86, KRTAP5-9, RNF141, DENND5A, OR52R1, GAL, SLC67A1, ATP5MG, PPP2R5B, ARRB1, NLRP6, CD3E, FOLH1, ARHGEF17, PRPF19, ZP1, POU2AF3, OR10A2, YIF1A, SORL1, TUT1, OR8U3, STIP1, PRDM11, TRIM21, AHNAK, CARNS1, UCP2, DAGLA, ANAPC15, CLMP, MRE11, VEGFB, LRRC4C, PLET1, PC, ALG8, TBCEL, SYTL2, LSP1, MS4A8, C11orf87, PTH, COX8A, CFAP68, FOLR3, ESAM, KCTD21, MAP4K2, OR8A1, OR4C16, CHRNA10, DPP3, DKK3, OMP, CSNK2A3, SDHAF2, DGAT2, ZNRD2, METTL15, TMEM80, BCO2, SBF2, FOLR2, IFITM10, SYT12, PRG3, TPCN2, NOX4, AP2A2, MMP27, HINFP, ARFGAP2, RAG2, OR52A1, LGR4, DHCR7, OR51S1, CDHR5, MUC2, UBQLN3, PLAAT3, DEUP1, BANF1, MAML2, SYT8, EXT2, PRDX5, ALDH3B1, GUCY1A2, EIF1AD, GNG3, KIF18A, OR9G4, OR52H1, MPZL2, LDHC, RDX, OR56A1, MRPL17, MS4A1, MS4A12, TRIM49, PATE4, CNTN5, NUCB2, RAB30, MS4A14, OR5M9, MYRF, SDHD, OR5W2, HTR3B, NKAPD1, BBS1, NCAPD3, CNGA4, CLPB, EHF, TRAF6, NXPE2, MS4A6A, OR4D11, BCL9L, RAB1B, ADAMTS8, IMMP1L, ANKRD13D, SCGB1C1, TCN1, OR5M3, SLC43A3, TMX2, BET1L, OAF, GALNT18, CD81, CELF1, FLI1, THAP12, OR9G1, ARCN1, PACSIN3, ZNF202, FEZ1, FHIP1B, MRPL48, PATL1, OR52L1, TNNI2, GRAMD1B, RAD9A, HPS5, SAA2, TBC1D10C, SLC43A1, PGM2L1, FXYD6-FXYD2, NARS2, CREBZF, TMEM45B, NLRP10, FADD, CYP2R1, TAF6L, CBL, PARVA, PDGFD, OR10A6, OR51F2, PTS, OR8H1, AGBL2, SCT, NDUFC2-KCTD14, OR4A5, OR5B17, FAM76B, RASSF10, C11orf68, OR4A47, OR52W1, OR52E4, HIPK3, ZC3H12C, FOLR1, TTC17, SMTNL1, SLC1A2, OR9Q2, TRIM64B, TENM4, MSANTD2, GLYATL2, MDK, DNAJC4, CDKN1C, JRKL, ROBO4, ROM1, OR52A5, CALCB, NUMA1, TMEM218, FSHB, RIN1, SLC35F2, OR4B1, CEP126, SLC22A12, SIRT3, MYEOV, TRIM49D2, ZBTB44, EML3, NELL1, EMSY, OR8U1, TMEM223, SYT13, RAB38, SLC22A10, MFRP, OR8J1, OR4C6, TMPRSS5, FANCF, ANKRD49, CTSW, SSH3, OVCH2, PATE1, CSTPP1, FERMT3, OTUB1, FIBP, OR4P4, EED, PANX1, ASCL3, FLRT1, SAA1, NDUFS3, PHF21A, SCGB1D4, FADS1, OR8D2, ZNF195, CDCA5, SERPINH1, ZBED5, RPS13, LMO2, TSPAN32, VSTM5, SC5D, OR51B4, ZFP91, BSX, PIK3C2A, OR9Q1, C11orf21, ALG9, MPZL3, ANO3, MOB2, OR5L2, BDNF, IPO7, CATSPERZ, CEP295, OR2D2, TRIM22, GRIK4, CCDC73, GDPD4, ARL14EP, NAP1L4, C11orf65, CTSF, OR8B3, SPTBN2, ACAD8, BSCL2, TMEM126A, DPF2, FUT4, WEE1, ACP2, ZBTB3, ABCG4, MICAL2, NXF1, SCYL1, AMPD3, MRPL49, IGSF9B, RNF169, ALKBH8, SLC22A24, CIMAP1A, MRGPRF, SNX32, MEN1, TRIM48, RAB3IL1, MS4A13, FTH1, PHLDA2, TIGD3, OR2AG2, MYO7A, SIDT2, FOSL1, MRGPRD, RCE1, ELP4, RNF214, LYVE1, CHRM4, SLN, YPEL4, TMEM25, SMPD1, GSTP1, LRRC32, P2RY6, PNPLA2, ZNF215, NCAM1, KDM2A, SIK2, PANX3, DCUN1D5, BIRC2, WT1, DEFB108B, SIK3, TMEM123, PDE3B, KLHL35, OR52J3, THRSP, DSCAML1, SF3B2, LRRC10B, GLYATL1, CLNS1A, LDHA, GRM5, EHD1, SLC22A25, OR4C13, DBX1, CCKBR, EIF3M, OR5M8, FGF19, OR4D10, BARX2, SPON1, MYOD1, PRCP, FAM181B, DLAT, CORO1B, QSER1, DNAJC24, OR8H2, SRPRA, TMEM9B, ZFTA, RPS3, NLRX1, SLC3A2, PEX16, SLC25A22, MAP6, CDON, HBG1, ROBO3, LMNTD2, NUDT8, OR2D3, RASGRP2, RTN4RL2, SLC39A13, C1QTNF4, SIPA1, RPL27A, OR6T1, RSF1, SLC29A2, JAM3, STT3A, OR5J2, OR5P3, TRPM5, OPCML, STARD10, FKBP2, RPS6KA4, SLC5A12, SAA4, OR5AK2, NRGN, PDE2A, OR2AG1, NAV2, PAAF1, OR52D1, RBM4, KCNK4, DEAF1, TIMM8B, FDX1, OR51I2, CD5, LDHAL6A, OR51G1, MYBPC3, OR4A15, B4GALNT4, TRIM44, MS4A10, OR52N1, CASP4, TAF1D, ESRRA, GATD1, POLD3, TSG101, TMEM179B, XRRA1, CAT, TRPC6, NUP160, ILK, OR8B2, NLRP14, IRAG1, UVRAG, OR10G7, KLC2, NDUFS8, PRSS23, NADSYN1, FAU, DRAP1, OR5L1, OR56B1, MED19, ASCL2, CCDC85B, TCIRG1, TMEM126B, CHID1, SIAE, EIF3F, FIBIN, TALDO1, MAPK8IP1, ZPR1, OR5T1, OR51M1, UBXN1, ACRV1, MUS81, TEAD1, PUS3, FXYD2, RASSF7, KRTAP5-3, FYRD1, UPK2, PPP2R1B, RAB39A, CPT1A, OR8U8, CCDC88B, VSIG2, LTBP3, PYGM, TSGA10IP, MRPL11, ACCS, OR52B2, SART1, OR8K3, POLR2L, ELMOD1, TRIM29, OR6A2, RTN3, UBE2L6, LPXN, C11orf58, OR8J3, OR5T2, TP53AIP1, APOA1, TSPAN18, OSBP, APBB1, RBMXL2, RAPSN, COPB1, CCDC15, CTSC, NRXN2, PPP1R14B, MTMR2, IGF2, IL10RA, POLR2G, CSKMT, SVIP, MMP10, HEPACAM, C11orf16, LTO1, OR10G4, SYVN1, MED17, CHORDC1, SERGEF, TESMIN, PLAAT2, ETS1, OR51G2, MMP26, ZBTB16, SLC25A45, CAPN5, LIN7C, CRY2, CEP57, SIRAL1, VPS11, BTBD10, CCDC89, RHOD, ABCC8, PATE3, ST3GAL4, AAMDC, KRTAP5-1, TUB, OR52E8, OR5D18, HARBI1, OR5B21, PIWIL4, CD59, TRAPPC4, JHY, NDUFV1, CCDC90B, PPP6R3, PTPMT1, LIPT2, LGALS12, TMPRSS4, POU2AF1, TTC12, CD151, PRG2, CLCF1, SNX15, CHST1, PAK1, OR6X1, SHANK2, RNF26, NAT10, CDK2AP2, DRD2, SCN4B, CABP4, FADS3, B3GNT6, TRIM6, KRTAP5-5, BAD, WDR74, ZFPL1, TRIM6-TRIM34, SLC37A2, RHOG, CST6, OR5AP2, MMP7, DUSP8, HTR3A, DCDC1, CD3D, USP35, OR52N2, TBX10, TRIM5, TSSC4, TMEM151A, OR4C3, C11orf91, SPI1, ZW10, FADS2, OR10AG1, OR52B6, HIKESHI, DCHS1, PRDM10, KRTAP5-6, MADD, ATL3, REXO2, PSMC3, TM7SF2, RNF121, SOX6, OR4C11, HOATZ, SIGIRR, OR5B2, THY1, NXPE4, OR5F1, SPINDOC, UEVLD, MS4A2, KCNA4, PTPN5, SNX19, C11orf42, C1QTNF5, PSMA1, KAT5, RPS6KB2, TOP6BL, NRIP3, AASDHPPT, OR51L1, TRIM66, EPS8L2, SLC22A11, TRIM68, TMPRSS13, MMP1, ARFIP2, CARD18, MTCH2, UCP3, NFRKB, ATM, VPS37C, PGAP2, BTBD18, HNRNPUL2, BEST1, INPPL1, STX5, FJX1, CCDC82, NEU3, NXPE1, YAP1, MRGPRX3, SWAP70, CCND1, SELENOH, CCDC34, BATF2, ART1, ARAP1, PCNX3, EEF1G, PGA3, GANAB, TMEM132A, DNAJB13, OR52B4, LUZP2, BLID, USH1C, CTNND1, OR8G1, FAM180B, GPR83, OR51A7, NDUFC2, CCS, HMBS, POU2AF2, OR4C12, OR10W1, CASP5, IL18BP, NPAS4, APOC3, ALKBH3, CHEK1, NAALAD2, RNH1, UBTFL1, HBD, PLCB3, TNNT3, OR52K2, CKAP5, PPFIBP2, MS4A15, HTATIP2, DNHD1, BKGD, TP53I11, CDC42BPG, IFT46, MMP8, CHRM1, HPX, CAPRIN1, EHBP1L1, OR4A16, SLC6A5, SCGB2A1, CHRDL2, NECTIN1, OR5D14, PTDSS2, KCNJ5, ZNF143, OR5M11, RPS25, LARGE2, FGF3, THYN1, CSRP3, OR5M10, PICALM, OR52I1, SLCO2B1, HSPB2, CD82, TH, PLAAT4, ELF5
Column: 13045_2022_1384_MOESM24_ESM.xlsx-Table_S2B-11p13

Genes (5): ZFP1, CTRB2, BCAR1, CFDP1, CTRB1
Column: 13045_2022_1384_MOESM24_ESM.xlsx-Table_S2B-16q23_1

Genes (45): UBE2F, MTERF4, AGXT, OTOS, GPC1, ILKAP, PASK, PPP1R7, DTYMK, CAPN10, PER2, AQP12A, PRR21, COPS9, SNED1, ANO7, ASB1, KIF1A, AQP12B, GPR35, ATG4B, DUSP28, NDUFA10, HES6, HDAC4, D2HGDH, IFT54, TWIST2, FARP2, SCLY, ANKMY1, STK25, OR6B2, MAB21L4, NEU4, ING5, HDLBP, PDCD1, GAL3ST2, BOK, ESPNL, KLHL30, OR6B3, THAP4, RNPEPL1
Column: 13045_2022_1384_MOESM24_ESM.xlsx-Table_S2B-2q37_3

Genes (27): ZNF420, ZNF383, ZNF529, ZNF875, ZNF607, ZFP82, ZNF382, ZNF585A, ZNF573, ZNF527, ZNF540, ZNF585B, ZNF461, ZNF571, ZNF793, ZNF568, ZNF566, ZFP14, ZNF790, ZNF570, ZFP30, ZNF345, ZNF567, ZNF850, ZNF260, ZNF569, ZNF829
Column: 13045_2022_1384_MOESM24_ESM.xlsx-Table_S2B-19q13_12

Genes (5): DEFB128, DEFB127, DEFB132, DEFB126, DEFB129
Column: 13045_2022_1384_MOESM24_ESM.xlsx-Table_S2B-20p13

Genes (26): TEDC1, C14orf180, ZBTB42, TMEM121, TMEM179, AHNAK2, PLD4, AKT1, JAG2, GPR132, BRF1, INF2, CLBA1, PACS2, CRIP1, SIVA1, BTBD6, ASPG, ADSS1, KIF26A, CDCA4, TEX22, CEP170B, NUDT14, CRIP2, MTA1
Column: 13045_2022_1384_MOESM24_ESM.xlsx-Table_S2B-14q32_33

Genes (99): KCNA1, RAD52, DPPA3, DCP1B, TAPBPL, LTBR, CCDC77, DYRK4, RBP5, PHB2, USP5, P3H3, RHNO1, CD4, CD9, LRRC23, ACRBP, TPI1, KCNA6, NANOGNB, LPAR5, GALNT8, ACSM4, MLF2, PTMS, ANO2, IFFO1, WNT5B, IQSEC3, CRACR2A, ATN1, C12orf57, VAMP1, COPS7A, ADIPOR2, CACNA2D4, LPCAT3, GPR162, GDF3, PIANP, KCNA5, C1S, B4GALNT3, FOXM1, EMG1, C1RL, NTF3, SCNN1A, FGF6, TEAD4, KDM5A, LAG3, NANOG, MRPL51, APOBEC1, PTPN6, CD163, NOP2, FGF23, SLC6A13, ERC1, NCAPD2, TNFRSF1A, AKAP3, SLC6A12, VWF, SLC2A14, FBXL14, NRIP2, NINJ2, WNK1, LRTM2, SPSB2, PRMT8, CACNA1C, CLSTN3, ENO2, CCND2, PEX5, C1R, CD27, TSPAN9, TIGAR, ITFG2, ING4, PLEKHG6, PARP11, FERRY3, TULP3, CD163L1, FKBP4, GAPDH, CDCA3, CHD4, CLEC4C, NDUFA9, RAD51AP1, GNB3, ZNF384
Column: 13045_2022_1384_MOESM24_ESM.xlsx-Table_S2B-12p13_31

Genes (6): ELAC1, ME2, SMAD4, MAPK4, MRO, MEX3C
Column: 13045_2022_1384_MOESM24_ESM.xlsx-Table_S2B-18q21_2

Genes (7): C22orf31, TTC28, XBP1, HSCB, CHEK2, CCDC117, ZNRF3
Column: 13045_2022_1384_MOESM24_ESM.xlsx-Table_S2B-22q12_1

Genes (27): ORAI2, FAM185A, SERPINE1, AP1S1, RASA4, UPK3BL1, PLOD3, POLR2J2, IFT22, ZNHIT1, PRKRIP1, SPDYE2, CUX1, NAT16, SH2B2, LRWD1, VGF, POLR2J, COL26A1, MOGAT3, POLR2J3, ALKBH4, MYL10, SPDYE2B, SPDYE6, CLDN15, FIS1
Column: 13045_2022_1384_MOESM24_ESM.xlsx-Table_S2B-7q22_1

Genes (356): ALDH1L2, SCARB1, GLIPR1, PEBP1, TAOK3, TMTC2, RFX4, GTF2H3, KMT5A, MTERF2, FBXW8, SNRNP35, GOLGA3, TMTC3, NAV3, ANAPC5, BRI3BP, SBNO1, ABCB9, POLE, RIMBP2, RAB35, RIC8B, ATP2B1, LIN7A, NCOR2, UBE2N, HCFC2, SPIC, HCAR2, GALNT9, SELPLG, ASCL1, SDS, WASHC3, UQCC6, FBRSL1, TRAFD1, USP30, ARL6IP4, TBX5, PHLDA1, DENR, LHX5, NAP1L1, MYO1H, POLR3B, AACS, MAP1LC3B2, CORO1C, PUS1, CRADD, PLA2G1B, GLT1D1, ASCL4, SUDS3, GNPTAB, RPH3A, HECTD4, CKAP4, CCDC62, HPD, SLC5A8, SLC41A2, CFAP251, ULK1, EP400, CHFR, ARL1, ZCCHC8, ANO4, NDUFA12, RPL6, TBX3, CEP290, CRY1, E2F7, NOS1, ISCU, HVCN1, BRAP, OSBPL8, DTX1, NUDT4, CCDC92, OASL, WSB2, LTA4H, PGAM5, RAD9B, TRPV4, HIP1R, SFSWAP, ORAI1, RFLNA, DIABLO, ZNF26, ZNF84, UBE3B, SYT1, ATP6V0A2, RPLP0, ZDHHC17, MVK, ATP2A2, PLBD2, FAM222A, WASHC4, EIF2B1, RILPL1, ANKRD13A, TCTN2, MYL2, PAWR, NOC4L, ACTR6, DDX55, KCNC2, TRHDE, SH2B3, TBC1D15, B3GNT4, SVOP, TSPAN19, GPN3, DUSP6, SYCP3, CSRP2, TRIAP1, POP5, GLIPR1L2, FOXN4, ANAPC7, ZNF605, CCDC59, DRC10, LRRIQ1, C12orf75, MMAB, COQ5, SLC8B1, OAS2, KCTD10, CIT, CEP83, DDX51, POC1B, ALDH2, ACACB, CFAP73, UNG, GCN1, ACADS, PIWIL1, SIRT4, TDG, NFYB, CHPT1, RNF34, RASAL1, MGAT4C, CCER1, PPP1R12A, MMP17, UBC, PLXNC1, SLC17A8, TMPO, NR2C1, SPPL3, TMEM132D, SLC25A3, TCHP, PARPBP, NAA25, TMED2, GATC, DYNLL1, MPHOSPH9, NTS, BCL7A, PLEKHG7, KNTC1, RAN, EPYC, PTPN11, GLTP, DEPDC4, ZNF268, METAP2, C12orf42, VSIG10, SLC15A4, HCAR1, BLTP3B, FZD10, ANKLE2, RBM19, VEZT, CAPS2, PPP1CC, PMCH, NUDT4B, SLC6A15, TCP11L2, C12orf43, LRRC43, TMEM263, MYBPC1, ACAD10, CCDC60, DHX37, PPTC7, TPH2, SRSF9, GLT8D2, IKBIP, IL31, PITPNM2, COX6A1, SART3, PXMP2, CCDC63, DDX54, ERP29, STX2, OAS1, HAL, OAS3, ALX1, AMDHD1, FBXO21, SRRM4, UTP20, MED13L, SNRPF, TMCC3, RFC5, EID3, TMEM120B, GLIPR1L1, MLXIP, PAH, PHETA1, IGF1, PRKAB1, PSMD9, ANKS1B, MAPKAPK5, SDSL, USP44, HCAR3, KITLG, RILPL2, SOCS2, FICD, IFT81, TPCN1, DNAH10, SCYL2, HSP90B1, NOPCHAP1, HNF1A, TMEM132B, APAF1, ALKBH2, CDK2AP1, WSCD2, PWP1, NR1H4, CUX2, RLIG1, PTPRQ, HSPB8, KERA, CCDC38, MSI1, NT5DC3, METTL25, MYF5, KDM2B, TMEM119, POC1B-GALNT4, MYF6, ZNF664, GARIN6, SSH1, OTOGL, P2RX4, SPRING1, RASSF9, DRAM1, MRPL42, PPFIA2, RHOF, CMKLR1, CAMKK2, GAS2L3, KSR2, HRK, LUM, MTRFR, ABTB3, NUP37, KRR1, EEA1, CLIP1, ATXN7L3B, CDK17, TMEM233, TXNRD1, MORN3, PRDM4, BTG1, ZNF140, OGFOD2, ZC3H11D, FGD6, PXN, RSRC2, VPS33A, DAO, SETD1B, RNF10, CHST11, BBS10, TESC, ELK3, GIT2, TCTN1, GALNT4, BICDL1, ACSS3, DCN, VPS29, P2RX7, NTN4, NUAK1, TMEM116, UNC119B, ZNF10, FAM216A, ARPC3, RITA1, C12orf76, ATXN2, ADGRD1, RNFT2, STAB2, P2RX2, VPS37B, NEDD1, TMEM132C, APPL2, CABP1, MLEC
Column: 13045_2022_1384_MOESM24_ESM.xlsx-Table_S2B-12q24_11

Genes (299): XPO5, NEU1, PSMB8, TNXB, NOTCH4, MRPL14, RXRB, CRIP3, PXT1, HSPA1A, BICRAL, DDAH2, BAG6, SPATS1, PTCRA, BAK1, NFYA, PI16, POLH, RPL7L1, ABCC10, SLC44A4, TREML1, MRPS10, CDSN, LSM2, ARMC12, WDR46, USP49, GPSM3, GUCA1A, MRPL2, ETV7, B3GALT4, LTA, DDX39B, HLA-B, FKBPL, ZBTB9, IER3, TSPO2, ABCF1, PRRT1, IP6K3, RPS10-NUDT3, CMTR1, HLA-DMB, RRP36, RING1, NELFE, TRIM39, PSMB9, TREML2, TJAP1, UQCC2, LY6G5B, SPDEF, DXO, SAPCD1, TREML4, DNPH1, KCTD20, HSP90AB1, TTBK1, SLC35B2, COL11A2, MUCL3, PNPLA1, TNF, TFEB, BRPF3, VWA7, SLC26A8, HLA-DQB2, GTPBP2, TSBP1, TULP1, VPS52, OARD1, PIM1, TRIM40, POU5F1, TAPBP, CLPS, LY6G6D, PPP1R11, CCND3, TBC1D22B, PACSIN1, RPL10A, LRFN2, TMEM63B, MTCH1, TCP11, MOG, RPS18, RPS10, C4B, LY6G5C, ANKS1A, AIF1, RNF5, NRM, VARS2, HLA-DOB, SRSF3, ATAT1, C4A, MDGA1, MAPK13, PSORS1C1, HLA-DMA, LEMD2, PTK7, HLA-E, ATP6V1G2, MICA, HLA-DPA1, TRIM15, TBCC, POLR1H, HSPA1B, HSD17B8, ZNF76, FOXP4, GRM4, SNRPC, ABHD16A, CCHCR1, TAF11, VEGFA, PHF1, SCUBE3, FANCE, CYP21A2, HLA-DQB1, SFTA2, HLA-DQA1, RNF39, TEAD3, MRPS18A, RSPH9, MUC21, CCDC167, HLA-DOA, UNC5CL, CLIC1, POLR1C, PRICKLE4, CUL9, TUBB, ZNF318, NCR2, HSPA1L, C6orf89, MAPK14, SKIC2, PRR3, HFE, TRIM26, MDFI, LRRC73, HLA-DRA, CPNE5, HLA-F, SLC29A1, DAXX, NFKBIL1, AGPAT1, KCNK5, NCR3, KIF6, CDKN1A, KLC4, GLP1R, APOBEC2, TCF19, TMEM151B, PPP1R18, PPP2R5D, PPIL1, CSNK2B, CNPY3, BNIP5, SRPK1, HLA-G, PPARD, YIPF3, ZBTB12, SRF, AGER, MAD2L1BP, PRPH2, KIFC1, NUDT3, TRIM39-RPP21, SLC22A7, SAYSD1, DHX16, PSORS1C2, VARS1, NFKBIE, WHR1, DNAH8, DDR1, TMEM217, APOM, C6orf132, C6orf136, AARS2, TRERF1, FRS3, PGC, GABBR1, LY6G6C, GPANK1, PBX2, BTNL2, KCNK16, RPP21, HLA-DQA2, TAF8, TREM1, PPT2, LY6G6F, KCNK17, MUC22, TAP1, BLTP3A, SMIM29, TRIM10, TAP2, DLK2, GNL1, PPP1R10, CLPSL1, HLA-DRB1, RNF8, MCCD1, TOMM6, LST1, C2, SLC39A7, EGFL8, HLA-C, DAAM2, HLA-A, MPIG6B, UBR2, MEA1, MLN, LHFPL5, TREM2, HLA-DPB1, PRRC2A, SYNGAP1, GTF2H4, GUCA1B, ZFP57, CAPN11, MICB, MSH5, CUTA, PFDN6, STK38, MRPS18B, DRC5, ZBTB22, CLPSL2, ATF6B, TRIM31, C6orf47, BRD2, FLOT1, ZFAND3, HLA-DRB5, EHMT2, CUL7, FGD2, GNMT, ITPR3, PEX6, GLO1, OR2H2, MED20, DEF6, BYSL, LTB, PEX39, C6orf15, BTBD9, ILRUN, KLHDC3, HMGA1, MDC1, MOCS1, CFB, RGL2, FKBP5
Column: 13045_2022_1384_MOESM24_ESM.xlsx-Table_S2B-6p21_2

Genes (18): KRTAP10-11, KRTAP10-9, KRTAP10-1, LRRC3, KRTAP10-6, KRTAP10-7, KRTAP12-3, KRTAP10-3, KRTAP10-4, KRTAP12-2, KRTAP10-8, KRTAP10-12, KRTAP10-10, TSPEAR, KRTAP10-5, KRTAP12-4, KRTAP10-2, KRTAP12-1
Column: 13045_2022_1384_MOESM24_ESM.xlsx-Table_S2B-21q22_3_1

Genes (1019): TNIK, KCNAB1, ECE2, NCEH1, PLD1, TMPRSS7, TATDN2, CPN2, USF3, RSRC1, EPHB1, FYTTD1, PFN2, DNAJC13, ZNF197, LMLN, GPR156, CLASP2, CBLB, C3orf38, BRK1, EIF1B, SHQ1, ARHGAP31, TNK2, STIMATE, POU1F1, TRIM71, TPRG1, NRROS, USP19, IQCF2, PRKAR2A, GRAMD1C, HHLA2, MRAS, LRCH3, P2RY1, PARP3, PARL, TLR9, EPHB3, SEMA3F, CDV3, SPCS1, C3orf49, KALRN, IQCJ, ALG1L2, C3orf70, CCDC50, GMNC, MUC4, SLC49A4, KPNA1, IMPG2, NXPE3, SSUH2, PLOD2, HMCES, SMCO1, H1-10, BTLA, WNT7A, ATRIP, SEMA3B, CD200R1L, DYNC1LI1, THUMPD3, ACTL6A, PROK2, IFT57, CNTN4, TRIM59, HIGD1A, ZBTB20, PLXND1, FRG2C, GRM2, PHLDB2, CP, RBP2, GRK7, TADA3, PODXL2, EAF1, COL8A1, CASR, TOPAZ1, TIMP4, PIK3CA, CHST13, SLC7A14, CAPN7, CDCP1, KCTD6, FNDC3B, CD200, RPL29, CRELD1, SYNPR, SEC22A, GUCA1C, EFCAB12, CCR8, DNAJB11, COX17, TIMMDC1, TRIM42, WDR5B, PIK3R4, NCBP2, PCCB, DGKG, JAGN1, EFCC1, CEP97, RPL32, RAB5A, SPICE1, NPHP3, GABRR3, MORC1, ATG7, TTC21A, ZNF589, NUP210, UBA5, TOPBP1, MFN1, KIF15, SOX14, ACP3, HHATL, SLC35G2, HACD2, SOX2, BAP1, CHMP2B, DENND6A, ABHD6, MASP1, FBXO45, HRG, CCDC191, HES1, OR5K1, SLC22A14, HPS3, SIAH2, CAV3, ZDHHC19, HTR3D, OR5H1, ARPC4, CCR3, ALS2CL, CFAP91, ENTPD3, EOMES, ZBTB38, POMGNT2, CLDND1, ESYT3, KRABD1, GATA2, ABCC5, H1-8, FAM162A, EXOG, MOBP, CCDC12, ZNF639, OSBPL10, TMIE, DIPK2A, KLHDC8B, POGLUT1, PXYLP1, CX3CR1, NME9, RASA2, GPR27, METTL6, PAK2, UBE2E1, GMPS, DVL3, NDUFAF3, CHCHD4, GPR160, IP6K2, NICN1, ARHGEF26, PDCD6IP, RAD54L2, USP13, COL6A5, FETUB, RYBP, IFT122, LRRC3B, PIK3CB, TOP2B, FAM194C, ROPN1, ZIC1, DCBLD2, RUVBL1, ZBBX, UBA7, SELENOK, CCR4, CHST2, SLC26A6, ATP13A3, TM4SF1, ACOX2, KNG1, CHCHD6, PTPRG, RTP2, SPTSSB, RAB7A, DAZL, MIX23, ANAPC13, TMEM158, TGFBR2, GPR149, RPL39L, EIF4E3, CFAP100, EMC3, ZNF80, RAP2B, FBXL2, SI, SLC41A3, ANKRD28, SUCLG2, DAG1, DCUN1D1, ABHD10, C3orf52, ARIH2, TXNRD3, GFM1, KLHL40, ARMC8, SCN10A, ADCY5, DLEC1, NFKBIZ, FAM43A, ULK4, CACNA2D3, KCNMB3, TCTA, GNAI2, EIF2B5, ZIC4, CEP63, CIP2A, ARL13B, DNAH1, KPNA4, SCN5A, APPL1, EPHA3, QTRT2, PLA1A, BHLHE40, EBLN2, MTMR14, DHX36, ITGA9, SETD2, EPHA6, IFRD2, LRIG1, TM4SF19, SHOX2, DBR1, SGO1, THPO, ROBO1, IL17RD, GORASP1, ABCF3, NCK1, GLYCTK, PIGX, IQCB1, CLDN1, QRICH1, XCR1, RAB6B, MYD88, NMD3, PTX3, PCYT1A, GP5, OR5H6, MUC13, TMEM45A, KLHL6, HEMK1, NKTR, SLC6A20, PP2D1, CCDC80, MST1R, CCR2, RPSA, ETV5, DNAJC19, RFC4, MELTF, PPP4R2, WDR53, INKA1, TRAK1, CCDC14, AMOTL2, OSBPL11, COMMD2, FYCO1, TAFA4, RASSF1, OXNAD1, ATP6V1A, NT5DC2, GRM7, RUBCN, LXN, TRPC1, POPDC2, NPRL2, EPM2AIP1, RAB43, ZNF501, LRRC34, ISY1, LARS2, RPUSD3, UQCC5, OSTN, B3GNT5, ZNF35, AHSG, FSTL1, GYG1, LHFPL4, HYAL3, CLEC3B, DNAJB8, FGF12, ZNF660, TP63, NME6, ISY1-RAB43, RBP1, U2SURP, PLSCR2, LNP1, CRYGS, CMTM7, PPP2R3A, PLXNB1, CD80, SKIL, RFT1, LSM3, PAQR9, DZIP3, CAND2, NBEAL2, MISO1, PDCD10, ABHD14A-ACY1, A4GNT, SLC22A13, PLCXD2, SLC25A26, CNOT10, RBM5, LRRN1, OR5K2, MUSTN1, PLCD1, TMA7, ASTE1, RPL24, TKT, BBX, SLC35A5, ARL14, LZTFL1, STAB1, SLC6A11, IGSF10, C3orf62, ZMAT3, ADIPOQ, CD200R1, RNF13, TMEM212, CXCR6, ZBED2, CEP19, PBRM1, HRH1, SPINK8, ACAP2, PDE12, SUMF1, TMEM40, LRRFIP2, GPD1L, BCL6, ACTR8, LSG1, SIDT1, EOGT, DPPA4, EIF4G1, TEX55, MCCC1, GAP43, CADPS, ITIH3, PLXNA1, VHL, TRMT10C, UTS2B, TSEN2, DNASE1L3, OR5AC2, MGLL, WDR49, UBP1, MCF2L2, P2RY12, MRPS25, NAALADL2, STXBP5L, CCDC51, NR1I2, DYNLT2B, DPPA2, DRC9, PLSCR5, ZCWPW2, OXSM, CPOX, BCHE, NR2C2, NGLY1, PROS1, TRAT1, RYK, CRBN, ZNF502, MAP3K13, TBL1XR1, MYH15, TAGLN3, ATP2B2, SNX4, SLC25A36, ZNF445, DNAH12, HESX1, XXYLT1, FAM107A, EIF4A2, MYLK, RBMS3, HLTF, PTPN23, CCR1, CRIPTO, P2RY13, P3H2, KLHL24, TFDP2, TBCCD1, PTH1R, ST6GAL1, VPS8, TMF1, RPL35A, EEFSEC, SETMAR, ATP1B3, ATR, EHHADH, ARHGEF3, MRPL3, EIF5A2, CYB561D2, LRRC58, COPG1, POLR2H, NCKIPSD, NLGN1, CAMP, CHRD, EIF2A, AADACL2, CISH, LYZL4, DPH3, CCRL2, ZNF385D, RTP3, THOC7, FGD5, MME, NDUFB5, LSAMP, RARRES1, SELENOT, APEH, WDR6, ZKSCAN7, TIPARP, ACAD11, CGGBP1, SRPRB, ACY1, GP9, NMNAT3, GBE1, FLNB, SLC33A1, C3orf80, NSUN3, IQCF3, SLC51A, TFRC, PHF7, VEPH1, GASK1A, OR5K3, DALRD3, LRRC31, CNBP, CNTN6, RRP9, GALNT15, CAMK2N2, SACM1L, HYAL1, RNF7, RTP4, ERICH6, FOXP1, SLC12A8, SUCNR1, C3orf18, FAIM, MYRIP, RARB, GNAT1, GXYLT2, PCNP, MYNN, ABHD5, KCNH8, SPSB4, MITF, SYN2, MKRN2, KAT2B, PSMD6, SENP7, IQCF6, SCAP, RBM15B, SNRK, PRSS50, ST3GAL6, LMOD3, ROPN1B, ARL6IP5, NIT2, PCBP4, CPNE9, UMPS, CSRNP1, SLC6A6, PFKFB4, ILDR1, THRB, LAMB2, HTR1F, ECT2, WWTR1, NEK4, RNF168, PLCL2, RPN1, TCAIM, TM4SF18, SPATA16, IRAK2, OXTR, DTX3L, OGG1, AP2M1, MRPL47, TWF2, DHX30, KIAA1143, NKIRAS1, ZDHHC23, FANCD2OS, GMPPB, EFHB, FRMD4B, BOC, IP6K1, TAFA1, ZPLD1, RETNLB, TRAIP, LIPH, SENP2, CD96, COL6A6, ATP2C1, TRH, RABL3, BRPF1, VILL, RBM6, GOLGB1, POC1A, GPR171, PLAAT1, SATB1, IFT80, ATP11B, SUSD5, TMCC1, GK5, CEP15, CACNA1D, ITIH4, SEC13, PCOLCE2, TGM4, STT3B, SPATA12, ATP13A4, NECTIN3, ROBO2, GNL3, MBNL1, WNT5A, VGLL3, LRTM1, ARL8B, GHSR, UROC1, CSPG5, TNNC1, PRKCD, SCHIP1, TMPPE, MUC20, TNFSF10, TREX1, GHRL, PEX5L, PDIA5, RMP64, CPB1, RNF123, ACAD9, SERPINI2, CMTM8, APOD, NDUFB4, TASOR, ZBTB11, CLRN1, GOLGA4, ANKUB1, UCN2, POLQ, SLITRK3, ZNF717, SLC15A2, OR5H15, XPC, TFG, NR1D2, MRPS22, XIRP1, RAF1, PARP9, FEZF2, FOXL2, LPP, LAMP3, PRRT3, CMSS1, RTP1, PIGZ, TMEM41A, P4HTM, GSK3B, ELP6, MFSD1, GPX1, CAMKV, ARPC4-TTLL3, CTNNB1, KLHL18, TMEM43, LIMD1, BTD, TTC14, CCK, SH3BP5, IL17RC, CCDC13, RPL22L1, ATG3, CCR5, TMEM108, CRTAP, GOLIM4, LEKR1, PXK, OR5K4, CADM2, CHL1, CLSTN2, WDR82, CCDC71, PPARG, IHO1, DHFR2, SLC2A2, HCLS1, EAF2, CHDH, RAD18, ABTB1, TTLL3, TRA2B, IL17RE, HTR3C, KIF9, NEK10, CTDSPL, TEX264, SEC62, TMEM42, COLQ, MAP6D1, PLSCR4, ITIH1, STX19, PRKCI, TUSC2, CCDC66, ALCAM, CFAP20DC, HYAL2, CYP8B1, TMEM207, SCN11A, SAMD7, RPP14, LRRC2, IL1RAP, LSMEM2, PRR23B, CMTM6, GRIP2, NAA50, IQCF1, MLF1, CEP70, IQCF5, PDHB, XYLB, SENP5, IL12A, HEG1, KCNMB2, CPA3, DZIP1L, OPA1, DCAF1, ITGB5, UBXN7, ZBTB47, MSL2, CPNE4, KBTBD8, CFAP44, IL5RA, ACVR2B, STAG1, LRRC15, FBLN2, PHC3, SMARCC1, CLDN16, SMC4, EDEM1, SEC61A1, BFSP2, PRR23A, VWA5B2, SEMA5B, TMEM89, TRNT1, IL17RB, ALAS1, PLCH1, SERP1, CIDEC, CAMK1, WDR48, AMT, FHIT, SEMA3G, ZXDC, CCDC174, IMPDH2, CDHR4, MANF, CD86, HDAC11, SLC4A7, CACNA2D2, TBC1D23, DLG1, BSN, MB21D2, SST, MCM2, GTF2E1, MAPKAPK3, YEATS2, OR5H14, OR5H2, COL7A1, MAP4, CCR9, SHISA5, STIMATE-MUSTN1, GLB1, TMEM44, KY, PYDC2, TAMM41, ARGFX, ABHD14B, FILIP1L, B3GALNT1, TMEM39A, MYL3, CMC1, C3orf22, SLCO2A1, MED12L, LTF, AADAC, PPP1R2, ZMYND10, PRICKLE2, ZNF148, FANCD2, TM4SF4, STAC, NISCH, FAM3D, IGF2BP2, SLC9C1, ATXN7, SS18L2, SEC22C, HACL1, ASB14, RPL15, DCP1A, PSMD2, P2RY14, FAM131A, SRGAP3, TF, ALDH1L1, FBXO40, HGD, SLC25A20, TMEM115, CLDN11, ABHD14A, AZI2, ZNF620, RFTN1, RPL14, ZNF619, KBTBD12, GTPBP8, CD47, SLC9A9, ARL6, UBE2E2, IQSEC1, TRANK1, IQCJ-SCHIP1, SNTN, AMIGO3, PARP15, CFAP92, PLS1, SETD5, ZNF662, HSPBAP1, DRD3, RIOX2, ARPP21, XRN1, UQCRC1, HTR3E, BDH1, VGLL4, B4GALT4, CLDN18, NUDT16, SLC6A1, DOCK3, KLF15, VIPR1, OTOL1, IGSF11, GADL1, CNTN3, OXSR1, NEK11, TSC22D2, CLCN2, CELSR3, SERPINI1, ITPR1, ARF4, ADPRH, ABI3BP, RBSN, FXR1, MLH1, PDZRN3, ERC2, CSTA, LMCD1, RHO, ZDHHC3, GLT8D1, GPR87, PLSCR1, ACTRT3, SLC25A38, TPRA1, IL20RB, PPM1M, CCDC54, FOXL2NB, UBA3, ADAMTS9, CCDC39, SLMAP, TBC1D5, GPR15, MAGI1, MBD4, MAGEF1, GNB4, ALG3, MON1A, SSR3, USP4, ATP13A5, PRR23C, GPR62, COPB2, LRRIQ4, TOMM70, GCSAM, MECOM, AGTR1, ZNF654, ADGRG7, MST1, SLC38A3, SFMBT1, DUSP7, CCNL1, ZNF860, ACAA1, TIGIT, FBXW12, ZNF621, CDC25A, DCLK3, UPK1B, PPM1L, ANO10, PARP14, EXOSC7, RHOA
Column: 13045_2022_1384_MOESM24_ESM.xlsx-Table_S2B-3q26_1

Paper: PMC9701038 (part 2 of 6)
